Source: Rummagene, which extracts columns of genes from supplementary tables. Genes are given as human symbols even where the study used another organism, and not in the table's order.

Genes (10): SNAI1, CCNA2, KRT18, ESR1, POU5F1, NANOG, PCNA, VIM, EPCAM, SOX2
Column: MOL2-13-1693-s004.xlsx-Blad1-Gene
Caption: Identical primer pairs were applied for targeted preamplification and downstream quantitative PCR (qPCR; Table **S1**)  Table S1. Primer pairs  Click here for additional data file

Genes (9): SNAI1, POU5F1, CCNA2, VIM, ESR1, PCNA, NANOG, EPCAM, SOX2
Column: MOL2-13-1693-s004.xlsx-Blad1-Ensembl_Gene_ID
Caption: Identical primer pairs were applied for targeted preamplification and downstream quantitative PCR (qPCR; Table **S1**)  Table S1. Primer pairs  Click here for additional data file

Paper: PMC6670019
